Paper: PMC6821028
Gene lists read by software from the paper's tables and supplementary files (Rummagene). Names were converted to human gene symbols, whatever the organism studied; row order is not kept.

Column: 12920_2019_599_MOESM1_ESM.xls-Anova_Results_MM_vs_CM_vs_NCM-Differentially_expressed_genes_when_taking_into_account_covariates_at_FDR_0_10_in_MM_vsCM_vs_NCM_analysis
Caption: corresponding to 28 genes showed a difference with a nominal P value threshold of 0.00**1**  Additional file 1: Table S1. Differentially expressed genes in MM vs CM vs NCM and MM vs CM analyses. Results of the Welch t test, one-way ANOVA analyses, and multi-way ANOVA analyses are shown
Genes (364): CNPPD1, MOSPD3, IGF1, ERV3-1, CLEC3B, RELA, SERF2, UBIAD1, BAP1, GADD45G, LTF, TAF11, ARG1, ADNP, FOXK1, BMP2K, PCBP2, TNIP2, GRB10, EXOC1, NRL, PDCL, MGAT1, RCL1, PIWIL4, BICDL1, YRDC, HLA-DRB3, GGT1, ZBTB4, FAM3A, TADA1, RBSN, ATXN7L3, NOL4L, HNRNPU, TFF3, CDA, ATXN1L, HCST, NR3C2, LIPT2, SIRPB1, SMAGP, POLR1C, ANKRD35, MEF2D, LYRM2, FAM117B, WARS2, TBCD, REPS2, ZNF773, GATAD2B, CDC5L, UBXN6, IKZF4, PPCS, DMAC2L, ABRAXAS1, NIN, CHD6, CIRBP, FFAR1, WDR82, UPRT, RPL9, APH1A, RBM4, SLC39A10, REPS1, KDM4C, CALU, CEACAM1, KLF3, P3H3, PHACTR2, BCKDK, ZXDC, LDLRAD4, TALDO1, ATM, UBE2Z, SNRPB, CEACAM4, SUMO3, PABIR3, EEF1B2, RBM3, RIC8A, SLC22A7, MGAM, ZNF622, SLC44A2, EID2, BORCS8, ACTN4, MARF1, VAPB, APOE, STK24, PPP1R17, TERF1, EXO5, PIN4, SQOR, GARRE1, PQBP1, RPL39, FEM1A, ZNF638, IL18R1, RHEB, PI4KA, ERBB2, ACTR10, ZNF426, FASTKD5, CPLX3, ZNF830, DENND11, ZNF212, NUP93, HMGXB4, USP32, BCL9L, TTC12, CYP2U1, MSL1, RAI1, ZNHIT3, VDAC2, TRPC4AP, BACH2, HNRNPA0, OR2H1, TASP1, GSK3B, WHAMM, GNL1, RPL21, SIAH1, RNF145, ZBTB22, DENR, LTK, TRAF2, PRKAR1A, EML4, FUCA2, RPS29, CELF2, PSENEN, PITPNA, ELOA, TTC9C, RPE, PSMB4, CNNM4, FAM209B, RPP38, TNIK, TCN1, BET1L, MED10, ZNF513, PSMA1, NIPAL3, IMMP2L, RNPS1, MALT1, OXER1, PSMF1, ALPL, SPPL2B, SRSF8, CRIP1, ICA1, CMTM7, CABP4, MMP9, L3MBTL3, SMPD4, BPI, CABLES2, ZNF543, MRPS10, CEP20, STEAP4, TMEM11, ZNF438, ZNF75A, UBASH3A, DUSP12, VAT1, EEFSEC, CD164, CRCP, KYAT3, FGFRL1, TBC1D10B, HECTD1, SMARCA5, MLLT3, TTYH2, CASZ1, NXT1, PEPD, AFF3, ZGRF1, PRELID1, ETHE1, SRRM1, EXOSC4, SYNE3, ELOF1, WASL, KATNA1, SLC39A4, SRSF6, MAML3, PSMD9, ACOT1, TFRC, SPG7, NFE2, TP53RK, GNE, ZBED1, CDK5R2, HLA-DQB2, CEP57L1, CREBRF, ADNP2, WASHC2C, SEMA7A, LRP12, TMEM209, B3GLCT, GABPB2, KCNH3, PPA2, ZBTB38, CYB561A3, SELENOM, CTSB, ZNF14, BCOR, AK2, RILPL1, RPSA2, BSDC1, TUT4, CHD5, CBLL1, GPRASP1, LLPH, UTP11, SEC61A1, DBNL, CPSF4, ZNF529, GNL2, TWF2, KLHL3, DUSP9, MRPS16, GMFG, MIEF1, TUBGCP2, TBC1D25, HSD3B7, ANXA11, FLOT1, ZNF689, MYO7A, KRT23, NNT, CHMP3, VWF, ITK, GCLC, PRDM1, REEP4, KIAA0040, SELENOI, MYLIP, FRMD8, UBE2J2, DCTD, PGAP6, TRIP11, CCDC32, SPIN1, ZNF236, KRTAP9-1, GLIPR2, NFYC, AGPAT5, GNA12, ANPEP, RPS8, VASH2, EBF1, DDX47, NUCB2, TMEM234, EFEMP2, RPL38, LRRC8B, ABTB3, ADPRM, DDX20, MTERF4, FIS1, PPM1D, PHF20L1, ZNF791, B3GNT8, ETNK1, GJC2, SLC25A38, KRTAP10-10, TMEM38A, ANKRD36, BCL11A, MIA, ARPC4, TMEM43, SH3KBP1, GPSM3, AAMP, HBG1, ANK3, BBC3, ZNF263, IMP3, USP27X, PRDX6, CD74, EEF1A1, H2AC7, ADM2, LEO1, PSME4, SYNGR2, MCUB, IRF8, KLHL11, IL18RAP, ZNF780A, S100A5, VKORC1, SUGP1, POLDIP3, MED14, RBBP4, FUS, CHRAC1, SLC9A7, ADTRP, DCAF5, ORM2, POLR2L

Column: 12920_2019_599_MOESM1_ESM.xls-Anova_Results_MM_vs_CM-Differentially_expressed_genes_when_taking_into_account_covariates_at_FDR_0_10_in_MM_vs_CM_analysis
Genes (709): KCNH3, PAPSS1, UBIAD1, ARPC5, SPINT2, APH1A, GNPDA2, TTC9C, DBNL, VAT1, KXD1, EXOC1, S100P, CREB3L2, EIF3F, KCTD5, IER5, SLC39A4, ZNF416, POGZ, ZNF581, RAPGEF1, VPS13A, H2AC7, ZNF747, IGF1, GIT1, NFRKB, VMA22, POLR1C, RPP38, H2AC21, RPS3A, SPOCD1, PLEKHJ1, FADS3, WDR45B, TAS1R3, KATNA1, CD200, AIG1, CHRAC1, HNRNPU, MGAM, PLAA, CCNJ, RAB3D, RAI1, RNASE1, TMEM41B, ENTPD1, PPCS, ELOF1, ADTRP, CRYZL1, ECPAS, KIF1C, TUBGCP2, GNA12, PLEKHA2, H1-3, S100A8, VPS39, PIP4P1, PSMD9, ZNF780A, DZANK1, ZGRF1, CDC5L, FASTKD5, CNNM4, MALT1, MLLT3, EEFSEC, POLR2L, ST6GALNAC6, PHF12, OTUD3, BCKDK, LRRC8B, THOC5, NUDT22, ADNP2, TRAK1, CENPB, RSPH9, CITED4, CFAP119, C1orf174, S100A12, PPA2, MLLT10, FLOT1, YRDC, BLCAP, ZNHIT3, ASB1, GADD45A, STX17, KDM4C, IL40, MEF2B, UBTD1, CMTM7, ARHGAP19, SMS, KRTAP10-10, PGAP2, FBXO21, PSTPIP1, SELENOI, ZCCHC18, BCL11A, VAPB, KIAA0040, MTX1, SETD6, RPL39, DDX47, PPM1D, SLPI, RPL10, RAB36, COX6B1, AFF3, TP53I3, ITFG2, SUMO3, EFNA1, KBTBD2, YIPF1, ZNF565, CD177, CPNE2, EEIG1, ELAPOR1, MSANTD4, UPRT, SERPINB9, TTC12, KRABD5, EID2, TMEM267, ZNF337, WARS2, ZBTB5, CLASP2, ZNF263, SMNDC1, JADE3, ZNF529, CHP1, PCBP2, YKT6, PDE4DIP, ZNF548, CEACAM1, RBX1, NGDN, HNRNPH1, CD164, CYB561A3, CNTRL, METTL21A, CHD6, C19orf84, CIAPIN1, GADD45G, NUAK2, CHST7, NDE1, NUCB2, SFT2D3, HINT3, XIAP, PHF20L1, TASP1, IRF8, HNRNPA0, SELENOH, ABTB1, KRT23, ZBED11, GIMAP6, FAM3A, USF3, PARP8, FGFRL1, IDH3B, ZNF543, FAM168B, BRCC3, NHSL3, SESN2, ZBTB14, IL15RA, VKORC1, NAPB, LDOC1, CHMP3, ETHE1, OSBPL2, AIM2, TMEM11, EHD1, FKBP9, UBASH3A, PRKAR1A, TOB1, KYAT3, SYNGR2, GRB10, ACHE, MTHFR, CABP4, ZNF461, PHLDB3, DMAC2L, TBC1D10B, HLX, CPSF4, NOL9, B3GALNT2, NEK1, MCTP2, RTCB, NDUFS5, TNIK, INTS11, ACAT1, RECQL, UBE2Z, SNRPB, CREBRF, AKAP17A, QSOX2, CHIT1, FSTL3, PASK, REPS2, SEMA7A, EIF2B5, RBSN, PDE6B, BLTP3A, SH3KBP1, CXCR1, PWWP2A, COX4I1, CYTH1, BACH2, RBM48, GNL1, NECAP2, SLC23A2, ZNF236, ATXN10, GORAB, MIEF1, FXYD5, ZIK1, ABRAXAS1, TRMT61A, CEBPE, AAMDC, FOXK1, IL1RN, UBP1, MSL1, ACTR10, PSMD1, TMSB15B, PRDM1, NCBP2AS2, ZSCAN21, WASL, GATAD2B, LSM6, ARMCX6, TMEM203, CLCN5, STMP1, ZNF551, CELSR1, MISP3, PHF2, WASF2, HCRTR1, HSDL2, GOLGA8R, ZNF212, SS18, EBF1, SFXN5, MRPL38, KCTD17, KCP, CHD5, SRD5A1, RPS29, TMEM209, CPLX3, ZXDC, CTSB, CSGALNACT1, PIN4, PPIA, EEF1B2, SINHCAF, SIRPB1, CCDC9, NELL2, TRPM2, ZNF644, MAGED2, TBP, LIN7A, VSTM1, ZNF592, C1orf21, BEX4, GNE, HACL1, ZNF75A, IL18R1, IMP3, CSF3R, TSPAN17, FBXO2, GUCD1, CEP57L1, ARL16, PIGS, MOB3A, CRTC3, DCP1A, ZXDB, PHACTR2, ASCC3, CNPPD1, TMEM18, RBM3, PRKAG3, OSBPL3, SIRPD, PLBD1, MACF1, NNT, MKLN1, VPS37D, FBXO25, GET3, PSMA1, SMIM12, LIN37, E2F4, ZNF776, WBP11, CYP4F8, KLHL24, GGTLC1, SPG7, KLHL3, SYS1, BAG5, POLR1D, DYRK2, ADPRM, AKT2, SRSF8, TBC1D25, ZNF773, ZNF322, HCST, GOSR2, RASA3, SGPL1, KLHL11, NR1D1, VASH2, MRPS10, SIGLEC5, GYS1, SERF2, AAMP, NASP, CEACAM4, ZNF134, RPSA2, DENR, WDR73, P3H3, RAB44, RCN3, UBE2L3, POLDIP3, GRAP, ZNF571, HMGB1, ESRRA, SLC39A10, SLC22A7, ALPL, ATP6V0A1, ARMCX2, QTGAL, NRL, SELENOM, MRPS30, GPSM3, IFT20, FOXJ3, CHORDC1, CYSTM1, CIB1, CCDC125, ZBTB43, DVL1, SNX1, RFX7, CRCP, PEPD, RTL6, OR2H1, MAD2L1BP, NUP93, AMFR, KLF3, NRM, CDK20, WDR82, ARHGEF35, RPL22, ENSA, ADAT2, HECTD1, SMAGP, HLA-DRA, GPRASP1, NENF, KCTD9, GGTLC2, BEX2, MOSPD3, DDX20, SMAD3, ARF3, TSPYL4, RPS15A, DNAJC21, GSTA4, REPS1, KDELR1, RBM12, ASTE1, TMEM14B, BCOR, TMEM62, MAF1, HPCAL1, COX20, STX8, PGLYRP1, HLA-DQB1, CMTM2, ZNF830, CRACR2B, KIAA2013, TMEM222, RPS6KB1, AURKAIP1, SFTPA2, VAC14, UBE3A, BAP1, SLC44A2, USP10, PTPN11, MAN1A2, DNAJC4, PUDP, TMEM129, PRELID1, INHBA, RAB7A, LRRC47, SFPQ, KAT5, STX18, NOL4L, MXD1, PLEKHN1, MED26, TTYH2, NCF4, TIGD1, EXOC8, TLE1, NIN, PDCL, AGPAT5, NPB, ELOA, GPR20, EGLN1, SUGP1, HIC2, PABIR3, ZCCHC17, LIPT2, COQ8A, GNB5, TMEM38A, SLC35F5, RNF114, MYLIP, CEP350, DENND11, CERCAM, HLA-DRB3, ERBB2, ATXN1L, MOAP1, BTBD1, CA4, LTK, MED10, ZNF26, EED, EIF1, ZNF846, HNRNPK, FAM117B, EML4, DCAF4, LRRFIP2, RABGGTA, DCAF5, ZNF426, RBM4, MED14, CCDC6, SRRM1, POLR3F, TMEM138, IL18RAP, DHX38, SMG8, ZNF304, ZCCHC2, EEF2, EEF1A1, IKZF4, FOXO1, PI4KA, SLC9A7, RTN3, MGAT1, CXCR2, LDLRAD4, BRD1, HCFC1R1, ZNF875, ACP1, SPIN1, ZNF814, HSD3B7, RFX2, COG2, CD48, ZNF513, TGIF1, PRKAB1, NRIP3, TOMM20, MSRB2, HMGXB4, SPNS2, TWF2, MED30, SCML1, PNO1, TRNT1, ZNF154, PSME4, TBCD, NXF1, GRHPR, ZFAND4, CDK17, LCN2, CCDC157, L3MBTL3, CDH22, UCKL1, SYNC, SMPD2, ZNF276, TRAPPC13, ROPN1L, RPAIN, CLN3, TPM4, CDK2AP1, DACH1, FUS, PATZ1, ACOT1, ADNP, TUT4, PID1, ZCCHC10, CD74, WASHC2C, SUPT20H, AFG3L2, ATXN7L3, PPP1R3G, ELAC2, RPL18A, ACTN4, TRAF6, AK2, SLC26A6, GDI1, ACTN1, HLA-DQB2, ZNF567, SQOR, RMDN1, IKZF2, DHX34, SYNE3, RNF225, FANCI, YME1L1, ARMCX5, SMARCA5, PITPNA, WHR1, GSK3B, SWI5, EXOSC4, RNPS1, ZNF618, DCAF15, SMARCD2, ADM2, ZNF791, USB1, STK24, NRDC, BRD9, RBBP4, DHX40, N4BP2L2, CALU, KLHL26, ZFP30, RFTN1, PPP4R2, SMPD4, BNIP1, TMEM217, NSMF, ANXA11, RCBTB1, TMEM43, QPCT, IMMP2L, GNMT, RELA, ATP6V0D1, GNG10, TADA1, SHC1, ZNF689, HYAL3, TCOF1, TDG, ARSB, GGT1, TALDO1, ADCK2, CBLL1, DUSP12, TAF11, MMP9, TRAPPC1, MCUB, AAGAB, RNF4, ORM1, SH3TC1, CPTP, RPL38, DCTD, BTBD3, PSMF1, B3GNT8, ZNF14, GARRE1, CEP20, CCDC69, RNASE3, PLEKHA3, CIRBP, VAV2, CELF2

Column: 12920_2019_599_MOESM1_ESM.xls-Univariate_analysis_results-Unnamed_1
Genes (25): RBSN, SUN2, RSPH9, SLPI, KANSL2, PI4KA, TERF1, TPCN2, BRD9, PHF2, ZC3H7A, CALU, HIC2, ZNFX1, ZNF814, ZNF618, SMAD3, POGZ, SH3TC1, ZNF500, CPLX3, WHAMM, MED14, PSMD1, ARRDC2

Column: 12920_2019_599_MOESM1_ESM.xls-Univariate_analysis_results-Differentially_expressed_genes_in_MM_vs_CM_analysis_with_a_nominal_P_value_0_001
Genes (12): BRD9, HIC2, ACOT9, SUN2, CABLES2, CPLX3, ZC3H7A, PI4KA, TERF1, HNRNPA1, TPCN2, ZNFX1

Column: 12920_2019_599_MOESM4_ESM.xls-PPI_nodes_MMvsCMvsNCM-Unnamed_1
Caption: CM, and NCM patients was composed of 810 nodes including 322 seed nodes and 257**4**  Additional file 4: Table S3. Protein-protein interaction (PPI) network nodes: degree and betweenness centrality for MM vs CM vs NCM and MM vs CM analyses
Genes (806): PPCS, UBE2Z, TAB1, STRAP, ZSCAN1, SH3KBP1, SPIN1, TRAF6, GCLC, TSC22D1, CBL, CREBBP, MEF2D, NXT1, SUMO2, MRPL42, MALT1, PIDD1, MED26, UBQLN1, IPO11, CELF2, IL18RAP, KRT18, MGAT1, LDLRAD4, GADD45G, TPRKB, UBB, SEMA7A, GNL2, GSK3B, HDAC2, WDR82, ANXA2, NCOR1, HNRNPU, HSPA5, PRMT1, KRT23, EFEMP2, VHL, UBE2J2, SAT1, PSME4, PEPD, POLR1E, DISC1, ELOF1, SP1, LRP12, IGFBP7, IKBKG, SAP30BP, ACOT1, ATM, PSMB10, MYO7A, CSK, SMAD9, CMTM7, MMP9, ZNF638, ILF3, HSPA9, IKZF4, CIITA, WASL, TMEM267, RAB5C, RHOXF2, ACTN1, PYCARD, PROCR, PSENEN, PSMD13, PRDM1, HDAC5, DYNLL1, EBF1, PI4KA, REPS1, TBCD, CRKL, HCFC1, SMARCA2, CTSB, CDH1, AKT1, SFPQ, PSMC6, IPO5, PRKAR1A, SUGP1, ZGRF1, TMEM256, FGG, GATA1, CALM3, ILK, NFKBIA, TERF1, SREBF1, TALDO1, NCK1, H2AC20, HDAC7, SF3A1, ITCH, RILPL1, FKBP3, MAPK6, PAF1, TUT4, RRM1, ICA1, ATF4, ELOA, HSPA4, TAF10, PIN1, VKORC1, YAP1, MIEF1, PAK2, BBC3, GJC2, FOS, HSPA8, ZBED1, PXN, ANKRD35, STAT3, BET1L, APOE, TWF2, UBC, VDAC2, TBC1D10B, FRMD8, DYNC1H1, TRPT1, ARG1, CNNM4, GABARAP, NIPAL3, GNAI2, MED10, TUBGCP2, TRRAP, SQOR, HSD17B4, GSTP1, TNIP2, MYCN, SIAH1, TOP1, CREB1, KATNA1, YWHAB, CDK1, DCTD, TFRC, EEF1A1, IRF2, CHD5, MGAM, WARS2, LZTR1, STAT1, GPRASP1, MBD6, MAML3, WWP1, UBQLN4, RUVBL2, NUP93, RPL39, DAB2, NOTCH1, ZNF622, MLLT3, PLCG1, KAT5, CHD3, LNX1, UTP14A, SRPK1, CABLES2, CFTR, RIPK3, RBM4, AGPAT5, NCSTN, RABAC1, KLHL11, EPS15, ZNF24, PSMD11, HYPK, ATP6V1H, ATG5, TRAF2, EID2, MAPK1, BAG6, ZC3H7B, RBSN, EPB41, POLR2A, MSL1, CBLL1, TMEM43, ZNF212, NFKB2, VAPB, NR1H2, MMS19, BCL2L1, TMEM209, PPA2, SNRPB, BCAR3, APP, CHMP3, NUDT18, TFAP2A, MYL12A, LMO2, CAV1, RCL1, CREBRF, SVIL, ZNF791, OR2H1, ZNF513, TNFRSF1A, JUND, LIG4, MAFG, BAP1, FAM3A, HSD3B7, PDIA4, CEACAM1, COIL, FASTKD5, TK1, YRDC, STUB1, HNRNPF, ITSN1, ELF3, AAMP, PLRG1, ITGA4, AK2, MDFI, TINF2, TNNT1, RBFOX2, HARS1, BCL9L, PSMC1, MDM2, FUCA2, FN1, NELFCD, H2AC7, RBBP8, TERF2IP, HNRNPH3, ZBTB38, ZBTB4, EXOSC10, NRAS, ZNF263, ACLY, SMAD3, UBASH3A, PPP1R17, RBM3, SLC25A38, PFKL, KANSL1, FHL2, CTTN, SMPD4, REEP4, XRCC6, RAC1, ETHE1, ETS2, CD40, ADNP, CUL4B, LGALS3, RPS29, CXCR4, PSMF1, EIF1B, CPSF4, ATXN1, STEAP4, APH1A, PSMA1, CHD6, HSP90AB1, KAT2A, ZNF75A, AFF3, MTERF4, CALU, USP54, APPL1, VWF, FAM117B, SMARCA5, SNW1, DVL2, PRPF8, ETS1, NINL, ADTRP, RPP38, EGFR, GORASP2, DUSP12, ZNF543, CTBP2, UBXN6, BRD7, CBX5, POLR2B, ERG28, A2M, PRMT5, TRAPPC2, PTPN11, FLOT1, RPE, NFKB1, GTF2F1, IMP3, EWSR1, ACTR2, ATXN1L, PDIA6, UPRT, LTF, RHEB, NFX1, WWC1, KLF11, PRDX6, NCOR2, BSDC1, POLD2, CRCP, CIAO1, EIF4A2, GLIPR2, TTYH2, MCC, PIK3R1, ONECUT1, TCN1, ACTR3B, CDK5R2, NIF3L1, SIRT1, PABIR3, AQR, PCNA, NOL12, RLIM, ERBB2, CDC73, AP1G2, CXADR, PSMB8, RUVBL1, SLC39A10, PSEN1, GSTK1, KLF13, UBD, MIA, CASZ1, CALCOCO2, ANKHD1, STAT6, PDE4DIP, HMGXB4, ACTG1, TXN, SMAD1, RPLP1, SPG21, HDAC1, SFN, RAF1, ENO2, NEDD4, UTP11, FOXK1, BRF2, PPP2CB, SMAGP, STAMBP, RBBP4, GPSM3, VIM, PPIB, ERC1, FASLG, SLC25A3, SH3GL2, PIAS2, PIWIL4, SCAND1, CEP20, ASCC2, SUMO3, MAP1LC3B, VCAM1, HTT, CDK9, PSEN2, PPM1D, KAT2B, PRKAB1, HGS, TASP1, CEP57L1, PRELID1, RPS8, FEM1A, CCDC85B, PRKACA, LTK, AKT2, UCHL1, KDM4C, FIS1, ANPEP, YWHAG, KEAP1, RPS14, AFF4, MYLIP, SIN3A, PCBP1, IRF8, RPS27A, HECTD1, SMAD2, TCF3, EXOC1, GPATCH8, RBX1, ATXN7L3, CNTF, SATB1, ANKRD36, HNRNPR, C11orf58, SF3B2, CLEC3B, DYRK1B, SMN1, RPN1, TNFRSF1B, STRN4, VTN, NFYC, NR3C2, COPS6, TRPC4AP, PSMA4, EZH2, ZPR1, NCF1, RPL9, RAD23A, SLC44A2, UBIAD1, NUCB2, FCHSD2, CD164, ZXDC, MRPL58, EGR1, WAS, SORBS3, GLRX3, ESR1, PLSCR1, PCLAF, HBP1, BICRAL, TJP1, TBC1D25, TNK2, CHD4, YY1, DDX24, SHC1, KLHL3, G3BP1, EEF1A2, GRB10, CUL3, CHRAC1, SLC25A5, SPG7, NAMPT, FUS, LEO1, EEF1D, AP2M1, MARF1, PTK2, SRSF3, IGSF1, SCMH1, ZBTB22, LUC7L2, SQSTM1, HDAC6, SMARCC2, BCKDK, NFE2L2, ETNK1, RNF145, B3GLCT, TADA1, IGF1, RXRA, ZNF830, CFLAR, SLC39A4, POLDIP3, TFF3, ZNF236, ZNF689, EEFSEC, QKI, PSME3, RAD54B, CLU, FIP1L1, AR, PSMA2, SEC61A1, PICK1, SYNGR2, LCK, IL18, TUBB, TMEM11, LLPH, P3H3, H2BC21, PFN2, ALB, BCAP31, STMN2, DNAJA1, SGK1, SH3GLB2, PCBP2, DBNL, ATXN7, FTSJ1, MED14, YWHAZ, THY1, EXO5, HBG1, CIRBP, CTNNB1, DSTN, GABARAPL1, POLR2C, DENND11, HSPA1L, ORM2, E2F1, NFKBIB, KRT19, RNPS1, BCL6, NEDD4L, ARF6, EXOSC4, CCDC32, B2M, UROD, IQCB1, PITPNA, FXR2, HIVEP1, GNE, TRIM28, CUL4A, VAT1, PDGFRB, ANK3, ARPC4, IRF1, TP53, ACTN4, TIFA, RPL38, ANKRD28, C8orf33, PLEKHF2, TERF2, APBB1, HDAC4, NIN, NAP1L1, GRB2, RPL21, ABRAXAS1, TAF11, SMAD5, TRIM24, CDC5L, VASH2, TRIP11, RNF130, PABPC1, SRRM1, HNF4A, AP2A1, IRF4, MED15, TTC12, CHMP2B, BIRC2, AMOT, YWHAQ, DDX47, MCUB, ATN1, DICER1, ZNF14, ALPL, RBPMS, RPL23, TTC9C, KAT8, USP2, NFYB, PIAS4, DCAF5, NDN, STK24, TF, KLF3, EP300, DNAJA3, IL18R1, LYRM2, CDA, NOS3, ARIH2, SIRPB1, SUPT5H, C1orf174, TP53RK, WIPF2, CD2BP2, UBE2I, SPACA9, BACH2, ADPRM, ARPC5L, CTBP1, HNF4G, NRIP1, TLN1, ITK, TMED10, KHDRBS3, ABL1, DDX20, POT1, LYAR, MAPK9, CRK, GNAI1, NR3C1, PCMT1, CRIP1, PDCD6IP, APEX2, PSMA3, CDCA3, BNIP3L, ACTR10, PA2G4, SUMO1, CD74, ZNF529, PITX3, ELAVL1, GADD45A, ATF3, ZNF426, MPG, SLC22A7, RALY, NDRG1, SRC, SPRY2, CNPPD1, RAB8A, PDCL, USP7, GPN1, NNT, RPS6KB1, PHACTR2, ZNHIT3, BCL11A, GNL1, BMP2K, DUSP9, PSMB4, RELA, PTN, MED31, SMARCE1, RAB4A, HCST, MYC, IK, THRAP3, SEPHS1, UCHL3, SNRPB2, TNIK, PPP1CA, MRPS16, SRSF6, PSMD9, SPTBN1, SH3GL3, ZZZ3, RIC8A, PHF20L1, RALBP1, PPP1R13B, SAP18, ZBTB16, GOLM1, LRIF1, POLR2L, NFE2, PCBP3, NUCLEOLIN, GIGYF2, CD44, GGT1, PHYHIP, NXF1, EEF1B2, SMARCAD1, KYAT3, IKBKB, USP53, KDM1A, CDKN1A, RNF10, MRPS10, RAI1, NOL4L, GNA12, L3MBTL3, REPS2, SRPK3, IGF1R, SELENOI, HSP90AA1, EEF1G, MAP1LC3A, POLR1C, GMFG, BCOR, MAGED2, PQBP1, GABARAPL2, DENR, SORD, CLTC, ANXA11, GATAD2B, ADNP2, EML4, PIN4, PRRC2A, SLC9A7, HAP1

Column: 12920_2019_599_MOESM4_ESM.xls-PPI_nodes_MMvsCM-Unnamed_1
Genes (1467): ST6GALNAC6, PLAA, AHSG, TRIM23, RBM48, DSTN, SF3A1, PCBP3, PDIA4, AAMP, MACF1, LYAR, SUMO1, YIPF1, UBQLN4, PRRC2A, PHF12, SMAD5, NMI, FBXO25, AP1G2, HSPA1L, WHR1, RPL28, AGER, REL, N4BP2L2, CCDC9, FOXO1, SERPINB9, CXXC1, AKAP9, TBP, PAK2, DHX40, STAT1, LCN2, RB1, NELFB, CDH1, GRAP, AR, PHF2, GNL1, BCAR3, SAT1, SLC39A4, KCTD12, IMP3, LRRC47, DVL1, DCAF4, KXD1, RPL3, CCDC6, TRIP13, RFC2, ZNF548, PPCS, CEP63, GNG10, NNT, CDK2, WARS2, CCDC32, HNRNPH1, INTS5, HABP4, TMEM129, PHF20L1, RNPS1, GNAI2, YWHAB, PLEKHA2, CBLL1, EEF1B2, PSME4, WASL, PPP2R1B, MARCKSL1, AMFR, DISC1, AP2A1, DPPA2, HDAC4, RUVBL2, KAT2A, KDM4C, CEP126, AEBP2, ATF4, CDK6, PRKAG3, NIN, ASCC2, CPTP, FSCN1, SYNGR2, FTSJ1, RBSN, UBASH3A, CDH22, NUDT22, RAN, FBXO21, IL15RA, TREX1, TLR4, HNRNPF, DUSP12, ATXN3, HTT, HAP1, GDI1, AP2B1, PEPD, CSF3R, UBR1, BRIX1, MYH9, SMPD2, SGK1, TTR, KDELR1, ONECUT1, DDX47, SNRPD2, LUC7L2, CXCL8, POT1, PDCL, BAG5, FAM3A, FCHSD2, RPS3A, RPA1, MGMT, SDHA, EID2, NENF, RAB11A, EIF2AK2, NFKBIA, NRAS, SLC23A2, CRYZL1, TUBA1A, OTUD3, ATP6V0D1, CSNK2B, OS9, MCRS1, TRMT61A, NUAK2, AAGAB, TUBGCP4, EED, AKT2, SUPT5H, ATN1, CXCR1, NAPB, MCM7, MED14, ZNF461, SMARCB1, DYNC1H1, TPM1, BRD1, BIRC3, HMGB1, PLEKHF2, BLCAP, UBE2D1, PID1, NRM, PPBP, ADTRP, ACTR10, STRAP, PRELID1, ARRB2, PIGS, PRKAR1A, SIRT1, TAF10, LIG4, ACTN1, CALU, ZNHIT3, PPIL1, VAV2, NOP58, WIPF1, HCK, TASP1, SFPQ, MAF1, CSF2RB, USP5, IGF1, MAPK6, MEFV, UBR7, COPS3, CUL3, SREBF1, ADAT2, B3GALNT2, LDLRAD4, TRPM2, KRT19, EIF1, ETHE1, SMARCC2, CXADR, ZCCHC10, ABL1, BRCC3, ZNF689, RHOT1, DCTD, SMPD4, GAPVD1, BTBD1, SFTPA2, PSMD4, C8orf33, NFKBIB, GTF2A1, DNMT3B, ELAVL1, ALPL, ITSN2, FXR2, KIF1C, AAMDC, PLBD1, C1orf174, CDK20, UTP14A, TRMT2A, APBB1, GYS1, TMEM256, ATXN1L, CSE1L, RNF4, KATNA1, PSMD13, NOL4L, SH3GL2, ARL16, PCM1, MAPK1, INTS11, YRDC, MTHFD1, JADE3, BIRC2, TNFRSF1A, PPM1B, MCUB, MDFI, SOS1, CD200, CRMP1, NCOR1, CD44, HSPE1, KIF5B, RPS14, NDUFS5, SNW1, E2F4, BAZ1B, GPR20, GAS7, POLR1C, NCK2, PPP1R3G, DHX38, PRSS23, TTYH2, MCM3, WDR4, RHOXF2, FTL, CACNA1A, SLC44A2, BARD1, RAB4A, NEK1, ROPN1L, HSPH1, TOMM20, RTN4, EZH2, RMND5A, CITED4, SMN1, SP3, IKZF5, SMAD4, DDX20, B2M, NUP93, SNRPB, YY1, FIS1, NCK1, ATP5F1C, CIAO1, VAT1, TMEM14B, KBTBD2, SGPL1, UBE2I, CDC5L, SRPK1, MAP3K3, RFTN1, HSDL2, NOL9, U2AF1, MPG, HDAC7, LDOC1, ARL4D, TALDO1, PRPF3, IL18R1, SHBG, ERBB2, GLYAT, GDF9, PSMC3, RRM1, ZBTB5, IL18RAP, KLHL11, RCBTB1, SERP1, WDR45B, EFEMP2, PTPN1, CIAPIN1, TMEM222, DDX21, ARF3, CERT1, AATF, ACAT1, STX8, MED23, CTBP1, VAPB, DNMT1, SAP18, MSMO1, UNC119, POLR2L, CBX5, TUBGCP2, TELO2, SYS1, SRSF3, HPCAL1, PCLAF, RTL6, RTN4IP1, USB1, KANSL1, EIF3F, CLN3, SF3B1, GNMT, CDK9, TP53I3, SFN, BLOC1S6, ZNF451, UCHL1, NXF1, CD74, STX18, TRAF2, SDHAF2, COG2, RPS6KB1, PSMA6, IL1RN, TCF4, ST13, KHDRBS1, FASTKD5, KAT2B, ERH, CALCOCO2, PPP1CA, H3-4, PRMT5, DACH1, CCNA1, MLLT3, ACOT1, RPL23A, ILK, MMP9, CUL4B, SPG7, ARF6, MYD88, MSANTD4, PIN4, ZFP64, UBE3A, ESR1, HDAC6, ZNF512B, ADCK2, MTHFR, DSP, DNAJC21, ZMYM2, EDF1, IKBKG, SMARCD2, RAC1, SRC, MRPL38, HYPK, SUMO2, POLR2G, FDFT1, PPP1CC, IRF1, SNRPA, CEP55, EEF1D, HLX, HNRNPU, DHX34, VTN, H2BC21, SKIL, PSMD6, AIM2, WWC1, COX6B1, RNF2, ZFAND4, TAF15, CSK, DTNBP1, RPS6KA1, SMG8, RASA3, L3MBTL3, LPL, TAF9, KAT5, SART1, SFT2D3, CD63, PROCR, LIN37, CEP350, DPF2, CEP19, TTC12, ING5, BAP1, TRAF3, GOSR2, POLR1D, PITPNA, VPS39, NUAK1, MALT1, EGLN1, CHIT1, BACH1, MRM3, RBM4, ANXA7, ATXN1, UBR5, FHL2, ZBTB16, BZW2, ACTR2, CEP20, HSPA4, MAT2A, RNASE1, FOS, CSGALNACT1, TNIK, SMAGP, UROD, AGPAT5, DDX5, IK, ADPRM, PSMB10, MMS19, TUBA4A, KRT23, CENPB, EIF3M, PDE4DIP, SESN2, ILF3, CPNE2, SMARCA5, APEX1, TSNAX, DDIT3, THOC5, APOA1, USP54, MRPS30, JUND, COQ8A, FXYD5, NFKB1, WASF2, PSMA1, TSR1, PRAME, SINHCAF, PCBP1, QTGAL, HIC1, RBBP4, HDAC1, ERG28, FADS3, EML4, HSPB1, FIP1L1, NHSL3, PFN1, TADA1, CSNK2A1, CDK17, IGFBP7, ZSCAN1, OLFM2, CNKSR2, PLEKHJ1, MGAM, TLE5, AURKAIP1, IER5, CDK2AP1, HLA-DRA, PASK, RPS27A, CAV1, KYAT3, PHLDB3, IRF2, ELANE, UBB, FSTL3, CRCP, XPO6, PHPT1, ITCH, EPHA2, MIEF1, SIN3A, AP2M1, SF1, H2AC20, PTP4A3, POLD2, ACTN4, TUBB, EPAS1, SRPK2, PRG2, MAP3K1, P3H1, GSE1, DYNLL1, ZNF513, SPOCD1, HCRTR1, PIK3R1, PWWP2A, SUPT20H, CRK, ASB1, ING4, TMBIM4, HDAC5, CXCR4, VMA22, GATAD2B, TOP1, DOT1L, IL1R1, TJP2, RTN3, GTF2IRD1, ZNF426, TOB1, SMARCA2, SMAD9, ZPR1, TLE1, PDE6B, NSMF, PRKAB2, CTSB, RNASE3, FLOT1, ELOB, POLR2F, DNAJC4, XIAP, USP7, BCL10, G3BP2, S100A8, ACVR1B, PRMT1, TDG, NCOR2, RAB5A, CHD4, CHD5, EBF1, REPS2, DCTN2, SRRT, API5, GNB5, TOM1L1, BRD9, TK1, CERCAM, DENND11, STX17, SORBS3, VPS13A, SLC26A6, VHL, RBBP7, CUL5, ACOT7, RPN1, PDIA6, ACTR3B, XRCC6, HCST, TERF2IP, SFR1, NPEPPS, PPP2CA, BLTP3A, KHSRP, PLCG1, SMS, HCFC1R1, COPS6, GNA12, EEF1G, TRIM28, LCK, UTP6, GIGYF2, ZNF263, LAT, ZCCHC2, EIF3J, ASCC3, EEF1A1, CCT7, HDAC9, RAD21, SLC39A10, MYC, ZNF304, RAPGEF1, POLR2B, CAPZA1, ELOA, BCKDK, MAGED2, HIC2, PRLR, SQOR, SVIL, TJP1, MED30, RBM3, PTPN6, CMTM2, TMEM267, NR3C1, GUCD1, TCEA1, NFYC, ZXDC, LSM1, GNE, ACTB, IRF8, FANCI, DBNL, NBR1, FYN, YWHAZ, ELOF1, APH1A, APEH, LZTR1, GET3, RALY, SLPI, EHMT2, RTCB, AKAP17A, DDX17, OR2H1, H2AC21, EXOC7, DDX39B, ZNF337, POLR3F, UBE2G2, EEIG1, OSBPL3, YME1L1, C5orf22, PDGFRB, ARPC1B, HADHA, MRPS10, ACHE, GPATCH8, DR1, APP, GNL3, UBE2Z, MTX1, NR1H3, GPSM3, PPP2CB, TP63, ZNF75A, PCBP2, SRSF11, AKTIP, CEP57L1, ANKHD1, RELA, TEX11, CPSF4, SMAD3, NINL, TSC22D1, ATXN7, ZC3H13, NCBP1, PIAS4, EXOSC4, PPP2R1A, SQSTM1, KCTD9, MYCN, PSMA2, ZNF830, TUBB6, CSNK1A1, FHL3, HNRNPC, DCAF5, GNPDA2, IKZF4, GTF2B, THY1, KAT8, ZNF236, ATF3, PCMT1, PARP8, ARRB1, DVL3, FANCD2, RACK1, ECPAS, NUDT18, NSFL1C, GAPDH, POLR2I, TTC9C, NDRG1, RBX1, CNOT2, RAF1, BAG6, INSR, ORM1, ZNF592, ZGRF1, FKBP9, IQGAP1, TERF1, KEAP1, AICDA, PTBP1, MED21, CRTC3, TFE3, S100A12, CDK5RAP2, SPG21, CCDC85B, ITGB1, SMARCD1, CD48, SLC25A3, ATIC, PQBP1, GIMAP6, GGT1, DDX24, TYMS, ATP6V0A1, MAN1A2, RECQL, CREB3L2, STYXL1, CFLAR, RPL22, CNNM4, COX4I1, CMTM7, SLC4A1, VDR, PPARG, FAM117B, GPRASP1, SIGLEC5, AMOT, PRKAB1, NCSTN, GAB2, TERF2, PSMA4, BRF1, EFNA1, GABARAPL2, SMAD2, RPLP1, CREB1, PTPN11, S100P, TRDMT1, METTL21A, HSPBP1, HARS1, PAN2, SF3B2, PABPC1, MAP1LC3B, RANGAP1, LGALS3, EPB41, TADA2A, MRGBP, SRRM1, NCF4, INHBA, KDM2B, EIF3H, DYRK1B, PABIR3, BTBD2, TMEM43, LSM6, LRIF1, ZNF567, IPO7, EIF4A3, NAA38, ZNF644, LNX1, MLLT10, POLR1E, CHD6, RBM12, ARPC5, EEF2, REPS1, RUVBL1, RAD54B, PCNA, PFAS, SLC9A7, SRSF5, FOXK1, MYLIP, MOAP1, MYL12A, BPTF, RPL36, PLSCR1, MCM5, CIB1, DYRK2, PPP4C, MED31, CHST7, POLR2A, CDC37, CLU, PPFIA2, PTN, TAF11, CDK4, PXN, POLR2C, ATF7IP, QSOX2, PNN, UCHL3, FBXO11, ATF2, DVL2, DZANK1, PPP1R13B, CHRAC1, STON2, ELF3, VASP, ZXDB, ACIN1, ESRRA, MSL1, SPINT2, BNIP1, PAPSS1, MCM10, ZZZ3, ITGB3, DCAF15, RFX2, BCL6, SHMT2, WBP11, CCT5, ABI1, SMC3, SLC22A7, CTTN, TMEM11, ELAC2, CEACAM1, PTK2, WIPF2, YBX3, DPPA4, DDB1, CCNJ, BCL11A, ACO2, NAMPT, PDCD6IP, COIL, FOXJ3, PYGL, TUFM, ZNF747, PPA2, GADD45G, KRT18, USP10, MED15, MCC, TMEM203, SCML1, NR1H2, ZNF408, RPS15A, CRACR2B, H1-3, TGIF1, CNPPD1, VAC14, FAM168B, NRDC, RAB11FIP2, RAB5C, BCOR, ARIH2, HSD3B7, KLHL24, ITFG2, VKORC1, ATXN10, RNF114, CELSR1, SRRM2, SLIRP, ANAPC2, UPRT, LTK, VIM, TMEM18, CUL1, CREBBP, UBE2L3, UBE2V2, HCFC1, UBE2N, WDR73, SPTBN1, BRF2, CDKN1A, SH3KBP1, PPM1D, COX20, MOB3A, NFYA, FLII, NEDD8, CNTNAP4, ZSCAN21, TP53, NELL2, UBC, HSPA6, TRAF6, AK2, PICK1, CIRBP, NUCB2, NRIP1, GORASP2, TPM3, CNTRL, EGFR, PSMF1, KMT2A, SFXN1, PSMC4, ZNF581, ZNF24, PSMB3, CBL, TUT4, RPL18A, IFT20, IKZF1, SLC35F5, RPL39, MCM2, MED10, BACH2, SMARCAD1, EGR1, RYK, POU2F1, PPM1G, GORAB, DENR, OSGEP, ENSA, UBP1, KPNB1, CASP3, NASP, GNB2, ZNF322, TFAP2A, ERC1, PYCARD, ARHGEF35, E2F1, PPIA, TAF5L, JUN, BRD4, TERT, RCHY1, ZNF571, GRB10, ANXA11, DAZAP2, PPP4R2, SMARCA4, TINF2, HSPA2, CDK11A, POLR2J, NCF1, RAB7A, HNF4A, DDX42, CXCR2, CDK5RAP3, STAT6, H2AC7, NUDT21, PRPF40A, ELOC, PSTPIP1, CALM3, SPI1, MAX, CDC42, PPIB, CD164, SMAD1, SELENOI, UBTD1, PTPN12, MAPK14, PI4KA, EIF2B5, IDH3B, ZNF276, GFI1B, IGF1R, STK24, TBC1D25, PACSIN1, RAP1A, APPL1, RAD51, CD40, PML, PBK, ABTB1, BNIP3L, YWHAG, SAP30BP, HNRNPH3, PIK3R3, PATZ1, NELFCD, SNRPA1, KLF3, CRKL, EIF4A2, PSME3, SIRPB1, RIF1, CEBPE, YKT6, HGS, EXOC8, IQCB1, YEATS4, TFAP4, MTPN, PSMC2, EP300, KCTD5, CAPZB, NR1D1, PSEN1, MRPL58, TWF2, ENO1, HMGXB4, MAP1LC3A, GRHPR, ZNF14, KLHL3, EIF3A, ARMCX2, AFF3, LAMTOR3, CEBPB, MAFG, CCDC88A, CEBPD, ACLY, OGT, FEZ1, IFT54, MAGED1, CDK1, IER3IP1, EHD1, EXOSC5, OPTN, CTBP2, SORD, HIF1A, LTF, TMEM209, SP1, HSPA4L, EXOC1, TRAPPC13, HNRNPM, RHOT2, HACL1, STK16, TSLIG3B, KRABD5, TMEM62, RMDN1, PSAT1, LIN7A, TBC1D10B, GADD45A, FBL, PSMD10, ANXA2, GSTK1, TRAPPC1, GEMIN4, ADNP, AFG3L2, NRIP3, RIPK3, CEBPA, EIF1B, POLDIP3, MVD, DDX50, CSTPP1, CHP1, RBPMS, TNK2, C1orf21, ACP1, ZAP70, HIVEP1, RPL32, HSP90AA1, UBIAD1, KIAA2013, TBCD, CDC73, ZNF618, QPCT, EIF4A1, TRNT1, IKZF2, HECTD1, TCOF1, HNRNPK, SS18, HDAC3, ITSN1, ZCCHC17, LRRK1, PRDM1, ARFIP2, ZBTB43, PSMB8, TTN, BEX4, USF3, SUGP1, STAT3, VPS37D, HSPB3, MBIP, PFKP, PNP, SNX1, ARSB, NEURL4, RCN3, KDM1A, LMO2, SMNDC1, RPL38, PNKP, LAMTOR5, BTBD3, PPP2R2B, SMARCE1, MSRB2, LRRFIP2, IRAK2, CYSTM1, NGDN, TRAK1, TIGD1, SERTAD1, BZW1, MED26, KHDRBS3, OSBPL2, RPL37A, RBFOX2, RPA2, MRPL13, PFN2, PRKACA, CYP11A1, TMPO, PRPF8, VCP, TRIM39, YWHAQ, NIF3L1, MCTP2, UBE2C, PDCD5, CHD3, RPP38, PNO1, CLASP2, SNRPB2, EEFSEC, ARMCX5, VASH2, TFCP2, PSMA3, IGSF1, HSPA1A, SF3B3, SERPINE1, HSD17B7, SETD6, LRP1, UCKL1, PSMC6, CFTR, AIG1, PHACTR2, MXD1, CTNNB1, DAB2, NDE1, ZHX1, P3H3, PIN1, GSK3B, TUBG1, SIRT2, RPSA, HSPA8, TRIB3, ARHGAP19, QKI, KPNA4, IGFBP1, RPS29, FUS, TRRAP, STRN4, CA4, GOLM1, PAFAH1B1, KLHL26, ATG12, GRB2, SMIM12, ADNP2, HSPA5, MED19, PGLYRP1, NECAP2, CIITA, CREBRF, P4HB, H3C14, MKLN1, RPS15, WDR82, PIP4P1, EWSR1, RAB24, PSAP, CYTH1, HYAL3, CHORDC1, RPL10, CD2BP2, FBXO2, AXIN1, NFRKB, RAI1, SIRPD, HNRNPR, MBD6, NUCLEOLIN, ZBTB14, SPIN1, DNM2, GIT1, MYH10, SPOP, ZNF875, SRD5A1, PA2G4, TFAP2C, HINT3, GABARAP, MED28, IPO5, MDM2, MOB1A, PSMD9, UBD, TLN1, RAB17, TAF1, TMEM41B, CUL4A, NEDD4, KDR, MEF2B, ZNF529, DYRK1A, KRT15, STMN2, PAAF1, BECN1, MGAT1, RPL31, AKT1, ZNF791, CHMP3, ARPC3, ABRAXAS1, CLCN5, SUMO3, RABGGTA, ZNF551, PSMD1, HSD17B4, STAMBP, BEX2, STUB1, SWI5, CHGB, TSPYL4, MAP3K4, NRL, HMOX2, HDAC2, MED16, ATXN7L3, TLR9, TPM4, MAD2L1BP, LSM3, SHC1, CELF2, ULK2, AURKA, KCTD17, RELB, CD2, VPS35, GSTA4, ZNF212, SEMA7A, TAC3, PSMD11, RAB3D, ZNF543
